Source: Rummagene, which extracts columns of genes from supplementary tables. Genes are given as human symbols even where the study used another organism, and not in the table's order.

Genes (9): ENO4, FGF2, GAPDH, HGF, KDR, PECAM1, PGF, VEGFA, VWF
Column: srep21828.nxml--GENE
Caption: published Gen Bank database sequences. The sequences of the primers used are listed in **Table 1**  Description of primers used in qRT-PCR for gene expression analysesGAPDHPGFVEGFVEGFR2PECAM-1BFGFANGIOPOIETIN-1VWFHGFENOS

Paper: PMC4756327
